Paper: PMC8792448
Gene lists read by software from the paper's tables and supplementary files (Rummagene). Names were converted to human gene symbols, whatever the organism studied; row order is not kept.

Column: fonc-11-784096.nxml--Description
Caption: and CCR7 and MDMs (biomarkers: AHR, FCGR2B, CLEC10A, CD1C, CD1B, CD207 and CD209) ( **Table 2**)  Correlation between gene expression and biomarkers of different immune cell subsets in breast cancerCorCD8+ T cellCD8BCD4+ T cellNeutrophilCD11b(ITGAM)CCR7MGTMEM119TAL1SALL1MDMsFCGR2BCLEC10ACD1CCD1BCD207CD209
Genes (12): CD1C, MGAM, CD207, SALL1, TAL1, TMEM119, FCGR2B, CD209, CD1B, CCR7, CLEC10A, CD8B
